Source: Rummagene, which extracts columns of genes from supplementary tables. Genes are given as human symbols even where the study used another organism, and not in the table's order.

Genes (29): CCR4 CCR6 CCR7 CD14 CD19 CD27 CD274 CD33 CD38 CD4 CD44 CD80 CD86 CEACAM8 CTLA4 CXCR3 CXCR5 FOXP3 FUT4 IL7R LAG3 LAMP1 NCAM1 PDCD1 PDCD1LG2 PTPRC SELL TIGIT TNFRSF18
Column: 12865_2017_Article_192.nxml--Antibody
Caption: common cell surface markers, with clonally matched Abs whenever possible for both platforms (Table **1**)  Antibody Panels for Flow and Mass Cytometry AnalysesCD3CD4CD8aCD11bCD11cCD14CD15CD16CD19CD25CD27CD33CD38CD44CD45CD45RACD45ROCD56CD62LCD66bCD66CD80CD86CD107aCD127CD152CD183CD185CD194CD196CD197CD223CD273CD274CD279CD357TIGITKI-67HLA-DRHLA-ABCFOXP3

Paper: PMC5288879
